Source: Rummagene, which extracts columns of genes from supplementary tables. Genes are given as human symbols even where the study used another organism, and not in the table's order.

Genes (8): ACTB, CAT, GCLC, GPX1, GSTP1, NFE2L2, PPIB, SOD2
Column: v1.xml-Table_1-Unnamed_1

Genes (7): BCL2, CAT, GCLC, GPX1, GSTP1, NFE2L2, SOD2
Column: v1.xml-Table_3-Gene

Paper: PMC6105533
